Paper: PMC5081534
Gene lists read by software from the paper's tables and supplementary files (Rummagene). Names were converted to human gene symbols, whatever the organism studied; row order is not kept.

Column: srep35811.nxml--Gene
Caption: assay development of a comprehensive panel of potential biomarkers and drug-targets. Our specific panel (**Table 6**)  Panel of IH biomarkers for multiparameter analysis and assay development for clinical researchCD13CD147CD151CD27CD44CD47CD55CD59CD81CXCL5EGF ReceptorCD105HGFID1CD121aCD124CXCL8CD49bCD49cCD49dKLF10CD295CD91CD10CD304NRP2CD73CD140aCD140bPPARDPPARGCD133PTGS1RXRBSALL4GLUT1SP1CD90Invariant NKTVEZF1
Genes (34): ITGA4, CXCL8, CXCL5, SP1, CD55, LRP1, PPARD, KLF10, VEZF1, LEPR, CD151, IL4R, CD27, PTGS1, SLC2A1, CD47, ENG, EGFR, THY1, RXRB, ITGA2, IL1R1, BSG, PDGFRA, PDGFRB, ID1, ITGA3, CD59, NRP1, NRP2, HGF, CD81, SALL4, PPARG

Column: srep35811.nxml--Symbol
Genes (12): HIF1A, ID1, HGF, NRP2, VEGFC, NRP1, PLAU, ANPEP, CXCL8, CXCL5, VEGFA, VEGFB

Column: srep35811.nxml--CD_Nomenclature
Genes (31): SALL4, NT5E, NRP1, HGF, PROM1, RXRB, VEZF1, CD81, SLC2A1, KLF10, THY1, PPARD, CXCL5, CD151, PPARG, LRP1, PTGS1, CD27, CD47, LEPR, BSG, NRP2, ANPEP, MME, CXCL8, CD55, IL4R, CD44, SP1, CD59, ID1

Column: srep35811.nxml--Signature_Markers
Genes (6): NT5E, BSG, CD59, ANPEP, CD44, CD151
